Paper: PMC13653537
Source: Rummagene, which extracts columns of genes from supplementary tables. Genes are given as human symbols even where the study used another organism, and not in the table's order.

Column: peerj-14-21635-s002.docx-0-gene
Genes (14): BAX, CALR, CASP8, ENTPD1, FOXP3, HSP90AA1, IFNG, IL10, IL1R1, LY96, MYD88, NT5E, TLR4, TNF
